Paper: PMC11033064
Gene lists read by software from the paper's tables and supplementary files (Rummagene). Names were converted to human gene symbols, whatever the organism studied; row order is not kept.

Column: mmc3.xlsx-Table_A2-Unnamed_1
Genes (102): ABL1, ACTN4, AKT1, AKT2, AKT3, ALK, APC, ARAF, ARID1A, ARID2, ATM, AXIN1, AXL, BAP1, BARD1, BRAF, BRCA1, BRCA2, CCND1, CDK4, CDKN2A, CHEK2, CREBBP, CRKL, CUL3, DDR2, EGFR, ENO1, EP300, ERBB3, ERBB4, EZH2, FBXW7, FGFR1, FGFR2, FGFR3, FGFR4, FLT3, GNA11, GNAQ, GNAS, HRAS, IDH1, IDH2, IGF1R, IGF2, IL7R, JAK1, JAK2, JAK3, KEAP1, KIT, KRAS, MAP2K4, MAP3K1, MAP3K4, MDM2, MDM4, MET, MLH1, MSH2, MTOR, MYC, MYCN, NF1, NOTCH1, NOTCH2, NOTCH3, NRAS, NRG1, NT5C2, NTRK1, NTRK2, NTRK3, PALB2, PBRM1, PDGFRA, PDGFRB, PIK3CA, PIK3R1, PIK3R2, POLD1, POLE, PRKCI, PTCH1, PTEN, RAC1, RAC2, RAD51C, RB1, RET, RHOA, ROS1, SETBP1, SETD2, SMAD4, SMARCB1, SMO, STAT3, TP53, TSC1, VHL
